Paper: PMC7728446 (part 1 of 3)
Gene lists read by software from the paper's tables and supplementary files (Rummagene). Names were converted to human gene symbols, whatever the organism studied; row order is not kept.

Column: elife-59445-data4.xlsx-Mouse_Pred_Monkey-Shared_highly_variable_genes_HVG_between_mouse_and_monkey_dataset_and_average_gene_expression_correlation_on_the_basis_of_shared_HVG
Caption: Metadata for cyno monkey cells including monkey cell type and developmental stage, and predicted mouse cell type and developmental stage.Shared HVGs between mouse and monkey dataset, and gene expression correlation values of developmental stages
Genes (500): AARD, ACKR3, ACTA2, ACTC1, ADAMTS9, ADM, ADRB3, AFP, AGL, AGPAT3, ALAS2, ALDOB, ALOX15, ALPK2, AMN, AMOT, ANKRD1, ANXA1, ANXA2, ANXA5, APLN, APLNR, APOA1, APOA2, APOA4, APOB, APOC2, APOC3, APOE, APOM, APRT, AQP11, AQP3, AQP8, ARHGDIB, ARHGEF3, ARID3C, ARL4D, ASB4, ASCL2, ASPNAT, ASS1, ATP6V0B, AVPI1, BACE2, BAMBI, BASP1, BATF3, BAZ1A, BCR, BHLHE40, BMP2, BMP4, BMPER, BPIFC, CA7, CACNA1A, CAPG, CCDC146, CCDC68, CCL20, CCNB1, CCND2, CCNE1, CCNO, CD200, CD63, CD8A, CDH11, CDH2, CDH5, CDKN1A, CDKN1C, CDX2, CDX4, CEBPB, CER1, CHRD, CHRNA9, CIB1, CIMAP3, CITED1, CITED2, CKB, CLDN2, CLDN3, CLDN6, CLDN7, CLIC1, CLIC6, CLTA, CNN2, CNTNAP2, COL1A1, COL4A1, COL4A2, COMT, COTL1, CPA2, CPM, CPN1, CPNE3, CRABP1, CREB3L3, CRIP2, CRYAB, CST3, CTHRC1, CTSB, CTSC, CTSH, CTSZ, CUBN, CXCR4, CYSTM1, DAB2, DDAH1, DENND5B, DKK1, DLC1, DLK1, DLL1, DLL4, DNAJB13, DNAJC22, DNMT3B, DNMT3L, DPP4, DPPA2, DPPA3, DPPA4, DPPA5, DQX1, DUOXA2, DUSP1, DUSP5, DUSP9, DYNLRB2, ECM1, EFEMP1, EFNA1, EFNA3, EFNB1, ELAVL3, ELF1, ELF3, ELF5, EMILIN1, EMP2, EOMES, EPAS1, ESAM, ETS2, ETV2, EZR, F10, F2, F3, F5, FABP1, FABP3, FAM43A, FAM89A, FEV, FGB, FGF17, FGF3, FGF5, FGF8, FGFBP1, FGG, FHL2, FLI1, FLRT3, FLT1, FMR1NB, FN1, FOLR1, FOS, FOSB, FOXA1, FOXA2, FOXC2, FOXF1, FOXJ1, FOXQ1, FST, FSTL3, FXYD3, FZD5, GADD45B, GADD45G, GAL, GAS1, GATA1, GATA3, GATA6, GDF3, GFI1B, GIPC2, GJB3, GJB5, GNG12, GOLGA3, GPC3, GPC4, GPX3, GPX4, GREM2, GRHL3, GSC, GSTO1, HAND1, HAND2, HAPLN1, HAUS8, HBE1, HBEGF, HBZ, HEBP1, HERPUD1, HESX1, HEY1, HKDC1, HOMER2, HOXB2, HOXB5, HOXB6, HSD17B2, HSPA12B, HTRA1, ID1, ID2, ID3, IER2, IER3, IGF1, IGFBP1, IGFBP2, IGFBP3, IGFBP4, IGFBP6, IHH, INPP1, IRF7, IRX3, ISL1, ITM2A, ITM2B, JUN, JUNB, JUND, KDELR3, KDR, KLF5, KLHL13, KLHL22, KLHL6, KRT18, KRT19, KRT23, KRT7, KRT8, LAMA1, LAMB1, LAMC1, LAPTM4B, LDLR, LECT2, LGALS1, LGALS2, LGALS3, LGI1, LGMN, LGR5, LHX1, LIMCH1, LITAF, LMO1, LMO4, LOXL2, LRP2, LURAP1L, LXN, MATN1, MBNL2, MBNL3, MESP1, MESP2, MEST, MFSD1, MGARP, MGST3, MIXL1, MMP12, MORC4, MPC2, MPZL2, MSX1, MSX2, MTTP, MTUS1, MYBPC2, MYL7, MYL9, MYOZ1, NDRG1, NEU1, NID1, NID2, NKD1, NOG, NOS1, NOSTRIN, NOTO, NPL, NPM3, NPPB, NPY, NR0B1, NRG1, NRIP3, NRK, NTN1, NTS, OAT, OTC, OTX2, P4HA2, PALLD, PARM1, PCBD1, PCDH7, PCDH8, PCP4, PCSK6, PDLIM3, PDLIM4, PDZK1, PECAM1, PEG10, PENK, PHKG1, PHLDA1, PHLDA2, PHLDA3, PITX1, PLA2G12B, PLA2G5, PLAC1, PLAC8, PLAGL1, PLAT, PLAUR, PLK2, PMAIP1, PMP22, PODXL, POU3F1, PPIC, PPP1R16B, PRG2, PRSS12, PRSS35, PRSS50, PRTG, PSMB8, PTCRA, PTGER3, PTH1R, PTN, PTPRO, PXDC1, RAB4A, RABGAP1L, RARRES1, RASGRP2, RBM20, RBM24, RBM38, RBMS1, RBP1, RBP4, RCN1, REEP6, RGCC, RGS16, RIIAD1, RNASE4, RNF128, RPL22L1, RSPO3, RTP4, S100A10, S100A13, S100A16, S100A6, S100G, SACK1A, SAMD3, SAMSN1, SAT1, SCIN, SERPINC1, SERPING1, SERPINH1, SFMBT2, SFN, SFRP1, SFRP5, SGCE, SGK1, SHISA2, SKAP1, SLC25A4, SLC2A1, SLC2A2, SLC32A1, SLC34A3, SLC39A5, SLC39A8, SLC40A1, SLC43A2, SLC66A1, SLC6A2, SLC7A3, SLC7A7, SLC7A9, SLPI, SMAGP, SMLR1, SNAI1, SOAT2, SOX2, SOX9, SP5, SPINK1, SPINK8, SPP1, SPP2, SRGN, SRI, ST3GAL5, STMN1, STXBP6, SYNDIG1L, TACSTD2, TAGLN, TAGLN2, TAL1, TBX3, TCF7L2, TCN2, TDO2, TDRD5, TEKT1, TFAP2A, TFAP2C, TFEC, TFF3, TFPI, TFPI2, TGFB1I1, THBD, TINAGL1, TMEM114, TMEM150A, TMEM181, TMEM245, TMEM25, TMEM37, TMEM88, TMPRSS2, TNFRSF19, TNNC1, TNNI1, TPPP3, TSPAN33, TSPAN9, TTC28, TTR, TUBB6, TULP3, UBASH3B, UBE2C, UNC5C, UPP1, VAMP8, VGLL1, VIM, VSX1, VTN, WFDC1, WFDC2, WNT2, WNT3A, WNT6, WNT7B, ZAN, ZFP42

Column: elife-59445-data7.xlsx-Interactions-gene_a
Caption: Predicted interactions between reseed clusters
Genes (259): ACKR3, ADCYAP1, ADGRG5, ADGRL1, ADGRV1, ADORA1, ADORA2B, ADRB2, ALOX5, ANGPT2, APELA, ARTN, AXL, BDNF, BMP2, BMP7, CADM1, CADM3, CALCA, CALCB, CALCR, CCK, CCL2, CCL3L3, CCR10, CD40, CD44, CD46, CD48, CD55, CD6, CD72, CD74, CD99, CDH1, CEACAM1, CER1, CGA, CMKLR1, COL10A1, COL11A1, COL11A2, COL12A1, COL13A1, COL14A1, COL15A1, COL16A1, COL17A1, COL18A1, COL19A1, COL1A1, COL1A2, COL20A1, COL21A1, COL22A1, COL24A1, COL26A1, COL27A1, COL2A1, COL3A1, COL4A1, COL4A2, COL4A3, COL4A4, COL4A5, COL4A6, COL5A1, COL5A2, COL5A3, COL6A1, COL6A2, COL6A3, COL6A5, COL6A6, COL7A1, COL8A1, COL8A2, COL9A1, COL9A2, COL9A3, COPA, CRTAM, CSF1, CSPG4, CXADR, CXCL12, CXCL2, DLK1, DLL1, DLL3, DPP4, DSC2, DSG2, EDA, EFNA1, EFNA3, EFNA4, EFNA5, EFNB2, EGF, EGFR, EPHA1, EPHA2, EPHA4, EPHB1, EPHB2, EPHB3, EPHB4, EPHB6, EPOR, ERBB3, ERBB4, ESAM, FAM3C, FBN1, FGF10, FGF17, FGF18, FGF19, FGF2, FGF4, FGF7, FGFR1, FGFR2, FGFR3, FGFR4, FLT1, FLT4, FN1, FZD6, FZD7, FZD9, GALR2, GDF11, GDF9, GDNF, GIP, GPHA2, GPR19, GPR37, GRN, HCRT, HGF, HLA-C, HLA-DPA1, HLA-DPB1, HLA-DRB1, IFNE, IFNK, IGF1, IGF2, IGFL3, IL1B, IL37, INHA, JAG1, JAM2, JAM3, KDR, KIT, KLRG2, L1CAM, LAMA3, LAMC1, LAMP1, LEFTY1, LEFTY2, LGALS9, LGR4, LGR5, LRP6, MDK, MERTK, MET, MIF, MST1, MSTN, NAMPT, NCAM1, NGF, NGFR, NOTCH1, NOTCH2, NOTCH3, NOTCH4, NPPA, NPPB, NPR1, NPR2, NPR3, NRG1, NRG2, NRG3, NRP1, NRP2, NRTN, NTF3, NTF4, NTRK1, OXT, PDGFA, PDGFB, PDGFRA, PDGFRB, PECAM1, PLA2G2A, PLAUR, PLD2, PLXNB1, PLXNB2, PLXNC1, PODXL, POMC, PROK1, PROS1, PTGER3, PTN, PVR, PYY, RSPO2, RSPO4, RYK, SCGB3A1, SCT, SELE, SEMA3E, SEMA4A, SEMA7A, SIRPA, SPP1, TBXA2R, TEK, TFRC, TGFB1, TGFB2, TGFB3, THBS1, TIMP1, TNC, TNFRSF10A, TNFRSF10B, TNFRSF10C, TNFRSF11B, TNFRSF13B, TNFRSF13C, TNFRSF1A, TNFRSF1B, TNFSF10, TNFSF12, TYRO3, VCAM1, VEGFA, VGF, VTN, WNT2, WNT2B, WNT3, WNT3A, WNT5A

Column: elife-59445-data7.xlsx-Interactions-gene_b
Caption: Predicted interactions between reseed clusters
Genes (226): ADCYAP1R1, ADGRE5, ADGRV1, ADM, ADM2, ADRB2, AIMP1, ALB, ALCAM, ALOX5AP, AMH, ANGPT1, ANTXR1, APLNR, APP, ARF1, AXL, BDNF, BMP2, BMP3, BMP4, BMP5, BMP6, BMP7, BMPR1A, CADM1, CADM4, CALCR, CCKBR, CCL27, CCR10, CD177, CD226, CD244, CD38, CD44, CD47, CD83, CD96, CELSR3, CKLF, CLCF1, CLEC2D, CNTF, COLEC12, COPA, CRIPTO, CXCL12, CXCR4, DAG1, DLK1, DLL3, DPP4, DSC3, DSG2, EDA2R, EFNA3, EFNA4, EFNA5, EFNB1, EFNB2, EFNB3, EGF, ENHO, ENTPD1, EPB41L1, EPHA1, EPHA2, EPHA4, EPHA6, EPHA7, EPHB1, EPHB2, EPHB3, EPHB4, ERBB3, ERBB4, ESAM, F11R, FAM3C, FGF7, FGF8, FGF9, FGFR1, FGFR2, FGFR3, FGFR4, FGFRL1, FLT1, FSHR, FZD1, FZD2, FZD3, FZD4, FZD5, FZD8, GAL, GAS6, GDF10, GDF11, GDF3, GDF5, GDF6, GDNF, GHRL, GLG1, GPHA2, GPI, GRIN2B, GRN, HBEGF, HCRTR2, HGF, IDE, IGF1R, IGF2R, IGFLR1, IL11, IL1RAPL1, IL4, IL6, INHBA, INHBB, INSL3, JAG1, JAG2, JAM3, KDR, KITLG, KLRG1, L1CAM, LGR4, LIF, LRP1, LSR, MC1R, MET, MIF, MRC2, MST1R, MSTN, NAMPT, NCAM1, NETO2, NGFR, NODAL, NOTCH1, NOTCH2, NOTCH3, NOTCH4, NPPB, NPPC, NPR1, NPR2, NPR3, NPY1R, NPY5R, NRG1, NTF3, NTF4, NTRK1, NTRK2, NTRK3, OGN, OXTR, P2RY6, PDGFC, PDGFD, PDGFRA, PDGFRB, PGF, PILRA, PLXND1, PROKR1, PSAP, PTN, PTPRK, PTPRS, PTPRZ1, RARRES2, RIPK1, ROR1, ROR2, RSPO2, RSPO3, RSPO4, SCGB3A1, SELE, SELL, SEMA3A, SEMA3C, SEMA3F, SEMA4C, SEMA4D, SEMA4G, SEMA6D, SEMA7A, SIRPA, SLAMF1, SLC1A5, SLC7A1, SMO, SORL1, SORT1, TEK, TGFA, TGFB1, TGFBR3, TNFRSF10D, TNFRSF12A, TNFRSF25, TNFSF10, TNFSF13B, TYRO3, VEGFA, VEGFB, VEGFC, VIPR1, VIPR2, WNT11, WNT2, WNT3, WNT3A, WNT5A, WNT5B, XPR1

Column: elife-59445-data3.xlsx-Gast_ref_sharedHVGs-Unnamed_1
Caption: Shared highly variable genes (HVGs) between gastruloid and reference datasets used for average gene expression correlation, and correlation values
Genes (499): ABCG2, ACADL, ACP3, ACTA1, ACTA2, ACTC1, ADAMTS6, ADAMTS9, ADM, AFP, AHNAK, AIF1L, AK4, ALDH1A2, ALDH3A2, AMOT, ANGPTL4, ANKRD1, ANXA1, ANXA2, ANXA3, ANXA4, APLNR, APOA2, ARHGAP15, ARHGAP29, ARL4D, ARL6IP1, ASPM, ASRGL1, ATOH8, AVP, B3GNT2, BAMBI, BEX1, BICD1, BMP2, BMP4, BMPER, BOC, BST2, CA12, CALCR, CAMK2N1, CAV2, CBR1, CBR3, CCBE1, CCKBR, CCL2, CCN1, CCNB1, CCND2, CCNG2, CCR1, CD55, CDA, CDCA8, CDH1, CDH11, CDH18, CDH2, CDH6, CDH7, CDK1, CDKN1A, CDKN1C, CDX1, CEBPA, CEBPD, CEBPZ, CENPE, CENPF, CER1, CFH, CGA, CHRNA3, CHST9, CIMAP3, CKAP2, CKS2, CLDN10, CLDN4, CLIC3, CLU, CNKSR3, CNMD, CNTN5, CNTNAP2, COL11A1, COL1A1, COL2A1, COL6A3, COLEC12, CRABP1, CRABP2, CRYAB, CRYGS, CRYM, CST4, CTHRC1, CTNNB1, CTSL, CTSV, CUZD1, CXCL1, CXCL12, CXCR4, DBI, DCDC2, DDT, DENND2C, DEPTOR, DGCR6, DIO2, DIO3, DKK1, DKK4, DLGAP5, DLK1, DLL3, DLX2, DLX5, DMD, DMRTA2, DNAH6, DNAJC1, DNAJC15, DNMT3B, DOK4, DPPA4, DPYSL3, DSEL, DSP, DUSP2, ECM1, EDN1, EFNA1, EFNA5, ELAPOR1, EMP3, EMX2, ENC1, ENPEP, EOMES, EPAS1, EPCAM, EPHB6, ERBB4, ERMN, ERRFI1, EZR, FABP5, FAM184A, FAM24B, FAM43A, FAM89A, FDX1, FERMT2, FFAR4, FGF10, FGF17, FGF4, FGFBP3, FLRT3, FN1, FOS, FOXA2, FOXC1, FREM1, FSHR, FST, FZD7, GABRB2, GABRP, GADD45G, GAL, GAP43, GAS1, GATA3, GATA6, GDF3, GDPD2, GFRA1, GJA4, GLIPR1L1, GMPR, GNAL, GNB4, GOLIM4, GPC3, GREB1L, GREM1, GREM2, GRP, GSC, GSTM3, GSTO1, GTSE1, GYPC, HAND1, HAPLN1, HAS2, HEBP1, HEBP2, HES1, HES2, HEY1, HGF, HHEX, HMMR, HOXA1, HOXA10, HOXA7, HOXA9, HOXB2, HOXB5, HOXB6, HOXB7, HOXC8, HOXC9, HPGD, HSPB8, HTRA1, HVCN1, ID1, ID2, ID3, ID4, IDO1, IER3, IFI16, IGF1, IGFBP3, IGFBP7, IRX1, IRX3, ISL1, ITGA2, ITGAV, ITM2B, JCAD, KCNMA1, KCTD12, KDR, KIAA1217, KIF5B, KLHDC8A, KRT16, KRT18, KRT19, KRT23, KRT7, KRT8, L1TD1, LAMA4, LBH, LEFTY1, LEFTY2, LGALS1, LGI1, LHX1, LHX2, LHX5, LIFR, LITAF, LIX1, LOXL1, LPL, LRP2, LRRC23, LRRC32, LRRC38, LRRN1, LRRN3, LYPD2, LYPD6B, LZTS1, MAFB, MAGI3, MANBA, MARK1, MDK, MEIS1, MEIS3, MESP1, MFAP4, MIXL1, MKI67, MKX, MMD, MPC2, MRS2, MSX1, MSX2, MT1X, MXRA8, MYL4, MYL7, MYL9, NANOG, NANOS3, NDST3, NEB, NKD1, NKX2-5, NNAT, NODAL, NOG, NPNT, NPPB, NPY, NQO2, NR2F1, NRG1, NRG2, NRK, NRP2, NTS, NUCLEOLIN, NUSAP1, OTOR, OTX2, PALLD, PAMR1, PAPPA2, PCDH10, PCDH17, PCDH19, PCDH7, PCSK1N, PDCD4, PDGFRA, PDK4, PDPN, PEG10, PENK, PGF, PGM1, PHLDA2, PIF1, PKDCC, PLA2G2A, PLA2G4A, PLAAT3, PLBD1, PLK2, PLSCR2, PMAIP1, PMP22, PODXL, POLR3G, POSTN, POU5F1, PPARG, PPFIBP2, PPP2R2B, PRC1, PRDM1, PRKAR2B, PRODH, PRRX1, PRSS12, PRSS23, PRTG, PSTPIP2, PTGR1, PTGS2, PTHLH, PTN, PTPRZ1, PTS, PYCARD, RAB11FIP1, RAB15, RAB3B, RABGAP1L, RASGRP1, RBM20, RBP1, RCSD1, RFPL1, RGS13, RGS16, RGS4, RHOB, RIGI, RIPOR2, RND3, RPL22L1, RSPO3, S100A10, S100A3, S100A4, S100A6, SAMD3, SAT1, SCGB3A2, SCGN, SEMA3D, SEMA6A, SERPINB9, SERPINE2, SFRP1, SFRP2, SGK1, SH3BP5, SHISA3, SIX6, SLC17A8, SLC1A3, SLC2A1, SLC2A3, SLC40A1, SLC4A8, SLC8A1, SLITRK6, SLPI, SNAI1, SOCS4, SOWAHA, SOX15, SOX2, SOX4, SOX6, SOX7, SP6, SPATA16, SPATS2L, SPINK1, SPNS2, SPP1, SPRY1, SPTSSB, SST, SSTR2, STC1, STOM, SUCO, SVIP, SYT1, SYT4, TAC1, TACR1, TAGLN, TAGLN2, TBX3, TBX6, TBXT, TCEA1, TCEAL5, TERF1, TFAP2A, TFAP2B, TFAP2C, TFPI, TFPI2, TGFBI, TGM2, TINAGL1, TLE4, TMEM37, TMEM54, TMEM64, TMEM88, TMOD1, TMPRSS11E, TNC, TNNT2, TOP2A, TRDN, TRIM55, TRIML2, TRPA1, TSC22D1, TTC29, TTR, TUBB2A, UBASH3B, UBE2C, URAD, USP44, VASH2, VIM, VTCN1, WFDC2, WNT2, WNT5A, WNT5B, WNT6, YPEL2, YPEL5, ZAP70, ZFHX3, ZFHX4, ZIC1, ZIC2, ZMAT4, ZNF503

Column: elife-59445-data3.xlsx-Gast_ref_sharedHVGs-Unnamed_2
Caption: Shared highly variable genes (HVGs) between gastruloid and reference datasets used for average gene expression correlation, and correlation values
Genes (492): ABCA1, ABCC4, ABCG2, ACTA2, ACTC1, ADAMTS1, ADAMTS9, ADM, AHNAK, AIF1L, AK4, AKR1D1, ALDH1A2, AMER2, AMOT, AMOTL1, AMOTL2, ANG, ANKRD1, ANKS1A, ANP32B, ANXA1, ANXA2, ANXA3, ANXA4, AP1S2, AP3B2, APLNR, ARHGAP18, ARL15, ARL4C, ARL4D, ARL6IP1, ARMCX3, ASPM, ATF3, ATP12A, ATP2B4, ATP6V0D2, AURKB, B3GNT2, B4GALT1, BACE2, BAMBI, BCAT1, BEX1, BMP2, BMPER, BTG1, BTG2, BUB1, CACHD1, CADM1, CAPN2, CASP3, CCKBR, CCN1, CCNB1, CCNB2, CCND1, CCND2, CCR1, CD1D, CD200, CDCA2, CDCA3, CDCA8, CDH1, CDH18, CDH2, CDK6, CDKN1A, CDKN1C, CDKN2C, CDKN3, CDX1, CDX2, CEBPA, CEBPD, CENPE, CENPF, CER1, CGA, CHRD, CITED2, CKAP2, CKB, CKS2, CLDN4, CLDN6, CLU, COL13A1, COL1A1, COL1A2, COL23A1, COL4A1, COL5A1, COL5A2, COL6A3, COLEC12, CRABP2, CREB3L2, CREG1, CSF3R, CTHRC1, CTNNB1, CTSL, CTSV, CXCL12, CXCR4, DAB2, DBI, DDIT4L, DEFB1, DENND2C, DEPTOR, DKK1, DKK4, DLC1, DMRT3, DNAJC1, DNAJC15, DNMT3B, DPPA4, DPYSL3, DSP, DTL, DUSP4, DYNLL1, ECM1, ECT2, EFNB2, EGR1, EIF4EBP1, ELF3, ENC1, ENPEP, ENPP4, EOMES, EPAS1, EPB41L3, EPCAM, EPSTI1, ERRFI1, ESRRB, ETV1, EXPH5, EZR, FABP5, FAM110B, FBXO2, FDX1, FERMT2, FGF17, FGF19, FGF4, FGFBP1, FGFR1, FLRT3, FN1, FOLR1, FOS, FOSL2, FOXA1, FOXA2, FOXC1, FOXF1, FOXH1, FRMD6, FST, FXYD3, FZD7, GABRB3, GADD45A, GATA3, GATA6, GDF3, GDF6, GFPT2, GJA1, GPC3, GPRC5A, GPRC5C, GPX2, GREB1L, GREM2, GRHL1, GRHL2, GRP, GSC, GSTO1, GZMK, HAND1, HAND2, HAPLN1, HAS2, HEBP1, HEBP2, HEG1, HELLS, HERPUD1, HESX1, HEY1, HGF, HHEX, HLTF, HMMR, HNF1B, HOXA1, HOXA10, HOXA9, HOXB3, HOXB6, HOXD9, HSPA8, HSPB8, HSPE1, HYCC1, ID2, ID3, ID4, IFI16, IGF1, IGFBP3, IGFBP4, INSIG1, IRAG1, IRX2, ISM1, ITGA1, ITGA5, ITGAV, ITGB5, JARID2, JCAD, KANK1, KCNJ13, KCNV1, KCTD12, KHDRBS3, KIF21A, KIF4A, KIT, KLF3, KLF5, KRT18, KRT19, KRT7, KRT8, KRT80, L1TD1, LAMA4, LARP7, LEFTY1, LGALS1, LGR5, LHX1, LIFR, LITAF, LOXL1, LRP2, LRRC17, LRRC32, LRRN1, LRRN4, MAD2L2, MBNL3, MDK, MDN1, MESP1, MEST, MIXL1, MKI67, MPC2, MPP1, MSMO1, MSX1, MSX2, MT1X, MTSS1, MTUS1, MUC15, MXRA5, MYL4, MYL7, MYLIP, MYOF, NANOG, NCALD, NDC80, NECTIN2, NFE2L3, NMRK2, NODAL, NPPB, NPY, NQO2, NR0B1, NR2F2, NREP, NRG1, NRK, NRP1, NRP2, NSG1, NTS, NUDT11, NUSAP1, OTX2, PALLD, PAMR1, PAQR8, PBK, PCP4, PDCD2, PDGFRA, PDHB, PDLIM1, PDPN, PEBP1, PEG10, PGM1, PGM5, PHLDA1, PHLDA3, PHLDB2, PITX1, PITX2, PKDCC, PKP2, PLCL1, PLEK2, PLS3, PMAIP1, PMEL, PMP22, PNP, POSTN, POU5F1, PPFIBP2, PPIC, PRC1, PRDM14, PRRX1, PRSS23, PRSS35, PRTG, PSIP1, PTCH1, PTGR1, PTPRN, PTPRZ1, PTTG1, RAB15, RAB25, RAB31, RAB3B, RALB, RBM24, RBMS1, RBP1, RESF1, RGS2, RGS4, RHOB, RHOU, RIPOR2, RNF152, RPL22L1, RRM2, RSPO3, RUNDC3B, S100A10, S100A13, S100A6, SAMD3, SAT1, SBSPON, SCG5, SEMA3C, SEMA6A, SEMA6D, SERINC5, SERPINB9, SERPINE2, SET, SFRP1, SFRP2, SGK1, SH2D4A, SH3KBP1, SHROOM3, SIX3, SKIL, SLC1A3, SLC28A3, SLC2A1, SLC2A3, SLC39A8, SLC40A1, SLC7A11, SLC7A2, SLC7A3, SLFN5, SMAGP, SNCAIP, SOCS3, SORBS1, SORBS2, SOWAHA, SOX11, SOX15, SOX2, SOX21, SOX4, SP5, SP6, SPATS2L, SPINK1, SPP1, SPRY1, SST, STOM, SULF2, SUSD3, SYT4, TAC3, TACR1, TACSTD2, TAGLN, TAGLN2, TBR1, TBX3, TBXT, TCEAL9, TCF4, TERF1, TFAP2A, TFAP2C, TFPI, TFPI2, TGFBI, TGM2, THBS2, TINAGL1, TMC5, TMEM123, TMEM150C, TMEM54, TMEM88, TMSB10, TMSB15A, TOP2A, TP63, TPST2, TRIML2, TRPV2, TSC22D1, TTC3, TTR, TUBB2A, TUBB6, TXLNG, TXN, UACA, UBASH3B, UBE2C, UBE2J1, UNC5B, USP28, USP44, UTS2, VAMP8, VAT1L, VCAM1, VCL, VGLL1, VIM, VRTN, WFDC2, WNT2, WNT5A, WNT6, WT1, YPEL2, ZFP36L1, ZFP36L2, ZIC2, ZIC3, ZIC5, ZNF503, ZNF703

Column: elife-59445-data3.xlsx-Gast_ref_sharedHVGs-Unnamed_3
Caption: Shared highly variable genes (HVGs) between gastruloid and reference datasets used for average gene expression correlation, and correlation values
Genes (421): AASS, ACKR3, ACTA1, ACTC1, ACTG2, ADAMTS1, ADM, AFP, AKR1C3, AMBN, ANGPTL4, ANKRD1, ANKRD37, ANKRD45, ANXA1, ANXA3, ANXA4, AOPEP, AP1S2, APLNR, APOA2, APOC1, ARL4D, ARSL, ASNS, ATF3, ATP1B1, ATP6V0D2, B2M, B3GNT7, BACE2, BAMBI, BEX1, BEX5, BHMT, BICD1, BIK, BMP2, BMP4, BNIP3, BST2, BTG2, C6orf141, CA2, CA4, CADM1, CALB1, CALM2, CAPN6, CAV1, CBR3, CCKBR, CCL2, CCN1, CCN2, CCNE2, CCR1, CD1D, CD55, CDH11, CDH2, CDKN1A, CDKN2C, CDX1, CDX2, CDX4, CEBPD, CER1, CGA, CHI3L2, CKS2, CLDN10, CLDN4, CLIC3, CLU, COL1A1, COL1A2, COL4A1, COL6A3, CPEB4, CRABP1, CRABP2, CRHBP, CRIPTO, CROT, CRYBA4, CSRP1, CST1, CST2, CST4, CTSL, CXCL12, CXCL14, CXCR4, CYB5A, CYP1B1, CYP26A1, CYRIA, DAB2, DDIT3, DDIT4, DEPTOR, DHRS2, DIO2, DKK1, DLL3, DLX6, DOK4, DPPA4, DUSP6, DYNLL1, ECM1, EDNRB, EFNA1, EGLN3, EGR1, ENC1, ENG, ENO2, ENTPD3, EOMES, EPAS1, EPSTI1, ERP27, ERRFI1, F3, FABP5, FABP7, FAM110A, FAM162B, FAM43A, FDX1, FEZ1, FGF17, FGF19, FGF4, FGFBP1, FLRT3, FLT1, FN1, FOS, FOSL1, FOXF1, FOXH1, FRZB, FST, FTL, FXYD6, FZD7, GAD1, GADD45A, GADD45B, GADD45G, GAL, GAP43, GAS2L3, GATA2, GDF3, GDPD2, GFPT2, GJA1, GLDN, GLIPR2, GLRX, GMPR, GPC3, GPM6B, GPNMB, GPRC5A, GPX2, GREM2, GRP, GSTA1, GSTA2, GSTA3, GYPC, H1-1, H1-2, H1-3, H2AC12, H2AC6, H2BC12, H4C3, HAND1, HAPLN1, HAS2, HES1, HESX1, HEY1, HGF, HHEX, HHLA1, HLA-G, HMOX1, HOXA10, HOXA9, HOXB6, HPGD, HSPB1, HSPB8, HSPE1, HTRA1, ID1, ID2, ID3, IDO1, IDS, IER2, IFI16, IFI6, IFITM1, IFITM3, IGF1, IGFBP3, IGFBP4, INPP5D, INSIG1, ISL1, ITGA5, ITM2A, ITM2B, JUN, KALRN, KCNN4, KDR, KIAA0040, KIF21A, KIT, KLB, KLF3, KLK13, KLKB1, KRT19, KRT23, KRT7, KRT80, LAMA4, LARP7, LBH, LEFTY1, LEFTY2, LGALS1, LGR5, LHX1, LIFR, LITAF, LIX1, LOXL1, LRAT, LRRC32, LRRN4, LUM, LURAP1L, LYPD6B, MACIR, MACROH2A2, MAFB, MBNL3, MEST, MGST2, MIXL1, MMP2, MPP1, MT-ATP6, MT-ND4L, MT1E, MT1F, MT1G, MT1H, MT1X, MT2A, MTSS1, MTUS2, MUC15, MUCL1, MYC, MYL4, MYL7, NANOG, NDRG2, NMRK2, NMU, NNAT, NODAL, NPPB, NPY, NR0B1, NRG1, NRP1, NRP2, NTS, NUCB2, ODAM, OLFM1, OLFML3, OTX2, P2RY6, PAPPA, PCSK9, PDGFRA, PDLIM2, PDPN, PEG10, PGF, PHLDA2, PIM1, PIM2, PITX2, PKDCC, PLA2G2A, PLEKHF1, PMAIP1, PMP22, PNP, PODXL, PPP1R17, PPP2R2B, PRR15, PRSS12, PRSS23, PRSS35, PTGR1, QPCT, RAB17, RAB38, RASD1, RBP1, RFPL2, RGS13, RGS2, RGS3, RGS4, RHOB, RHOBTB3, RIGI, RND3, RPS6KA5, RRM2, RSPO3, S100A10, S100A13, S100A4, S100A6, S100A9, S100Z, SAT1, SBSPON, SCGB3A2, SEMA3E, SERPINB9, SERPINE2, SFRP2, SGK1, SHISA3, SLC16A3, SLC2A3, SLC39A2, SLC39A8, SLC40A1, SLC4A8, SLC7A3, SLIRP, SNAI1, SNAI2, SOCS1, SORBS1, SORBS2, SOX15, SOX17, SP6, SPATS2L, SPHK1, SPIN4, SPINK1, SPP1, SUSD3, SYT6, TACSTD2, TAGLN, TAGLN2, TBCA, TBX3, TCEAL7, TERF1, TFPI, TFPI2, TGFBI, TGM2, THY1, TINAGL1, TLR4, TMEM37, TMEM88, TMSB10, TMSB4X, TNIP3, TNMD, TOMM7, TPST2, TRH, TRIM2, TRPV2, TSC22D3, TTR, TUBA1A, TUBA4A, TUBB2A, TUBB2B, UACA, UBE2C, UPP1, USP18, VASH2, VAT1L, VCAN, VIM, VSNL1, WFDC2, WNT5A, ZIC3, ZNF165

Column: elife-59445-data3.xlsx-Gast_ref_sharedHVGs-Unnamed_4
Caption: Shared highly variable genes (HVGs) between gastruloid and reference datasets used for average gene expression correlation, and correlation values
Genes (545): AASS, ABCA1, ABCA4, ABCG2, ACP3, ACTA1, ACTA2, ACTC1, ACTG2, ACVRL1, ADAMTS1, ADAMTS18, ADAMTS5, ADAMTS6, ADAMTS9, ADM, ADRA2A, AFAP1L2, AHNAK, AKAP12, AKR1C1, AKR1C3, ALDH1A2, ALDH1L2, ALPK2, AMIGO2, AMOT, ANGPT2, ANGPTL4, ANKRD1, ANKS1A, ANO4, ANXA1, ANXA2, ANXA3, ANXA4, AP3B2, APLNR, APOA2, APOBEC3G, APOL3, ARHGAP24, ARHGAP27, ARHGAP28, ARHGAP29, ARHGAP31, ARHGAP40, ARID5B, ARL4D, ASPHD2, ASPM, ATP12A, ATP2B4, ATP8A1, B2M, B3GNT7, B4GALT1, BAALC, BACE2, BHMT, BMP5, BMPER, BNC2, BNIP3, C1orf115, C1orf56, CA12, CA2, CALCR, CALCRL, CALD1, CAMK2D, CAPN2, CAPN6, CAV1, CCDC3, CCDC80, CCKBR, CCL2, CD48, CDH10, CDH11, CDH18, CDH2, CDH6, CDK1, CDK6, CDKN1A, CDKN2C, CDRT4, CENPE, CER1, CFH, CGNL1, CHL1, CHN1, CHN2, CHRNA3, CLDN11, CLDN4, CLIC5, CNR1, CNTNAP2, COCH, COL1A1, COL1A2, COL25A1, COL4A1, COL5A2, COL6A3, COLEC12, COLQ, CRABP1, CREB5, CRH, CRHBP, CRIPTO, CRYM, CSF3R, CSRP1, CST1, CTHRC1, CTSK, CUZD1, CXCL12, CXCL14, CXCR4, CYP1B1, CYP26A1, CYP27A1, CYRIA, DAB2, DCN, DDIT4L, DIO2, DKK1, DKK4, DLK1, DLX5, DMD, DNAH6, DNMT3B, DOK4, DSEL, DUSP4, DYNC1I1, DYNLT3, EDA, EDN1, EDNRB, EFEMP1, EFNA1, EFNA5, EFNB2, EGR1, EGR2, ELF3, ELK3, ELL2, ELMO1, ENDOD1, ENPEP, ENPP4, ENTPD3, EOMES, EPAS1, EPB41L3, EPB41L4A, EPHA7, ERBB4, EREG, ERMN, ERP27, ETS1, F3, FAM124B, FAM184A, FAM20A, FAM241A, FAM89A, FBN2, FBXO32, FGF17, FHL1, FILIP1L, FLRT3, FLT1, FMOD, FN1, FOS, FOXC1, FOXF1, FREM1, FREM2, FRMD6, FRZB, FSHR, FTL, FYB1, GABRB2, GABRP, GAD1, GAS2L3, GATA3, GATA6, GCNT1, GCNT4, GDF3, GFRA1, GJA4, GLB1, GLDN, GLIPR2, GLRX, GMPR, GNG11, GPC3, GPNMB, GPRC5A, GRAMD1C, GRAP2, GRB14, GREM1, GRHL1, GRHL2, GRP, GRPR, GSTA1, GUCY1A1, GUCY2C, GYPB, H4C3, HAND1, HAPLN1, HAS2, HCLS1, HECW2, HEY1, HGF, HMGCS1, HNF1B, HOXA10, HOXA9, HPGD, HSPB8, HTR1E, HTR7, HTRA1, IFFO1, IFI16, IFITM1, IFITM3, IGF1, IGF2, IGFBP3, IGFBP4, IGFBP5, IL6ST, INPP1, INPP4B, INPP5D, INSYN2B, IQUB, IRAG1, ISL1, ITGA2, ITGA5, ITGB1, KALRN, KANK4, KCNJ13, KCNK10, KCNK17, KCNMA1, KCTD12, KDELR3, KDR, KIFAP3, KIT, KLF3, KPNA2, KRT18, KRT19, KRT8, L1TD1, LAMA4, LBH, LCP1, LDB2, LEFTY1, LEFTY2, LGALS1, LGI1, LGI2, LGR5, LHFPL6, LHX1, LHX9, LIFR, LIMA1, LIMCH1, LIX1, LMO7, LMOD1, LOX, LPAR6, LPL, LRAT, LRATD1, LRP1B, LRP2, LRRC32, LRRC4C, LRRN3, LUM, LYPD6B, MACIR, MAF, MAGI3, MANBA, MANEA, MAP1B, MAP2, MATN3, MCC, MECOM, MEIS1, MEPE, MFAP4, MGLL, MITF, MME, MMP2, MOXD1, MPZL1, MRAP2, MT2A, MTSS1, MTUS1, MTUS2, MXRA5, MYL4, MYOF, NCALD, NNAT, NODAL, NOG, NPNT, NPPB, NPR3, NPY, NRK, NRP1, NRP2, NTS, NUDT4, NUSAP1, OLFM3, OLFML3, OSBPL9, P2RY6, PALLD, PAMR1, PAPPA, PAPPA2, PAX3, PAX6, PCDH10, PCDH17, PCDH9, PDGFRA, PDK4, PHACTR2, PHC1, PHLDA1, PITX2, PLA2G4A, PLBD1, PLCL1, PLK2, PLP1, PLSCR1, PLXNA2, PMAIP1, PMP22, POSTN, POU3F2, PPARG, PPARGC1A, PPFIBP2, PPP1R14C, PRC1, PRDM1, PRICKLE2, PRLR, PRRX1, PRSS1, PRSS12, PRSS35, PRTG, PTCHD1, PTGR1, PTGS2, PTN, PTPRE, PWWP3B, RAB15, RADX, RALB, RAPGEF5, RASGEF1B, RASGRP3, RCSD1, RDH10, RDX, RERG, RFPL2, RFX4, RGL1, RGS16, RGS2, RGS3, RGS4, RGS5, RHOBTB3, RHOU, RIGI, RND3, RNF19A, ROBO2, RSPO3, RUBCNL, RUNX1, S100A4, S100A6, S100Z, S1PR3, SAMD3, SAT1, SCN9A, SDC4, SELE, SELENOP, SELL, SEMA3D, SEMA3E, SEMA5A, SEMA6D, SERHL2, SERINC5, SERPINB9, SERPINE2, SGK1, SH2D3C, SHC4, SLC12A2, SLC16A6, SLC2A3, SLC36A1, SLC39A8, SLC40A1, SLC4A8, SLC7A11, SLC7A2, SLC8A1, SLC9A9, SLCO2A1, SLFN5, SLITRK4, SLITRK6, SMARCA2, SMTNL2, SNAI2, SNCAIP, SORBS1, SORCS1, SOSTDC1, SOX11, SOX7, SP6, SPARCL1, SPIN4, SRY, STC1, STK31, STMN2, STOM, SULF1, SYNPR, TACC1, TAGLN, TCIM, TDO2, TENT5C, TFAP2B, TFAP2C, TFPI, TGFBI, TGM2, THBS2, THRB, THSD7A, TLR4, TM4SF18, TMEM100, TMEM150C, TMPRSS11E, TMPRSS11F, TNC, TNFRSF11B, TNFSF15, TNFSF8, TNK1, TOP2A, TP53INP1, TPM1, TPX2, TRIM38, TRIM55, TRPA1, TRPC6, TRPV2, TSC22D3, TTC29, TTN, UACA, UBASH3B, UBE2C, UGP2, UNC13C, VAX1, VCAM1, VGLL1, VIM, VMO1, VSNL1, VTCN1, VWA5A, WNT2, WNT5A, ZEB1, ZEB2, ZFHX4, ZNF165, ZNF804A

Column: elife-59445-data3.xlsx-Gast_ref_sharedHVGs-Unnamed_5
Caption: Shared highly variable genes (HVGs) between gastruloid and reference datasets used for average gene expression correlation, and correlation values
Genes (321): AASS, ACP3, ACTA1, ACTA2, ACTC1, ACTG2, ADAMTS6, ADM, AK1, AKR1C3, ANG, ANO4, ANXA1, ANXA2, AOPEP, APOA2, ARHGAP24, ARHGAP28, ARL15, ARRDC2, B2M, B3GNT7, BACE2, BICD1, BMP4, BOC, BUB3, C16orf89, C1QTNF3, C1orf21, C1orf53, CA2, CALB2, CALCRL, CBR3, CCBE1, CCDC80, CCN2, CD48, CDH10, CDH6, CDK1, CDKN3, CENPA, CEP85L, CER1, CFAP95, CHRNA9, CIMAP3, CKB, CLDN4, CLU, CNTN5, COCH, COL11A1, COL1A2, COL2A1, COLQ, CPE, CRABP1, CRYAB, CRYGN, CSF2RA, CSRP1, CTNNA3, CTSK, CXCL14, CXCR4, CYFIP2, CYP1B1, CYP26A1, CYP27A1, DAZL, DCN, DDIT3, DDIT4L, DGCR6, DKK1, DKK4, DLG2, DOCK2, DOK4, DPYSL5, DUSP2, EBF2, EFEMP1, EFNA1, ENPEP, EPHB6, FABP5, FAM110B, FAM162A, FBXO32, FGF9, FGFBP1, FILIP1L, FLRT3, FN1, FOLR1, FOS, FREM1, FRMD6, FRY, FRZB, GAD1, GAS2L3, GATA2, GCHFR, GPM6B, GPRC5A, GPRC5C, GPX2, GREM1, GRPR, GSTA4, GSTM3, GUCY1B1, H1-1, H2BC12, H4C3, HAPLN1, HBG2, HDAC9, HESX1, HGF, HHIP, HHIPL2, HOXB6, HPGD, HTRA1, ID2, ID3, IFI16, IFITM1, IGF1, IL17RE, IL6ST, INPP1, INPP4B, IQUB, ISL1, ITGAV, ITGB5, ITM2A, JCAD, KALRN, KHDRBS3, KNSTRN, KPNA2, KRT19, LAMA4, LAYN, LBH, LCA5L, LDB2, LGALS1, LGI1, LIMCH1, LITAF, LIX1, LMO7, LOXL1, LRP2, LRRC32, LRRC37B, LRRC4C, LSAMP, LUM, LYPD6B, MAGI2, MAP2, MAPK10, MDK, MEIS1, MESP2, MFAP4, MGLL, MGST2, MIXL1, MOK, MPP1, MRAP2, MT1G, MT1H, MT1X, MT2A, MTSS1, MUCL1, MYL4, MYL7, MYLIP, MYOF, MYOZ1, MYRFL, NANOS3, NCALD, NDRG2, NDST3, NEBL, NECTIN2, NKAIN4, NKX2-5, NNAT, NODAL, NPFF, NPNT, NPPB, NPY, NR2F2, NRCAM, NRP1, NRXN1, NTF3, NTM, NTS, NUDT8, NUSAP1, ODC1, OLFM3, OLFML3, PAMR1, PAX3, PCDH8, PCP4, PDGFA, PENK, PGF, PIEZO2, PIK3R1, PIMREG, PKDCC, PLA2G4C, PLAAT3, PLK2, PLP1, POSTN, PPFIBP2, PRAC1, PRPH, PRSS1, PTCH1, PTCHD1, PTN, PTPRN, RBP1, RDH10, RFX4, RGS2, RGS3, RGS4, RGS5, RIPPLY2, S100A10, S100A4, S100A6, SAMD3, SAT1, SDC2, SEMA3A, SEMA3E, SERPINB9, SERPINF1, SGK1, SHC4, SHD, SLC1A3, SLC20A2, SLC39A2, SLC40A1, SLC9A9, SLITRK4, SLITRK6, SNCAIP, SORBS2, SPHK1, SPINK1, SPP1, SPRY1, SPTSSB, SST, STARD10, STMN2, SULF1, TAC1, TAC3, TAGLN, TCEAL7, TDO2, TERF1, TFPI, TGFBI, TGM1, TM4SF18, TM7SF2, TMEM88, TMSB4X, TNC, TNFRSF11B, TNMD, TNNI3, TPM1, TRIM55, TSC22D3, TSHZ2, TSPAN5, TUBA1A, TUBB2A, UACA, UBE2C, UBE2S, UGP2, USP44, VCAM1, VCAN, VIM, WLS, WNT4, WNT8A, ZEB1, ZFHX4, ZNF467

Column: elife-59445-data3.xlsx-Gast_ref_sharedHVGs-Unnamed_6
Caption: Shared highly variable genes (HVGs) between gastruloid and reference datasets used for average gene expression correlation, and correlation values
Genes (370): AASS, ABCG2, ABHD12B, ACAT2, ACO1, ACTA1, ACTA2, ACTC1, ACTG2, ADM, ALDH1A2, ALX1, AMOTL2, ANGPT2, ANKRD1, ANO4, ANXA1, ANXA2, ANXA3, AP1S2, APLNR, APOA2, APOBEC3G, APOC1, ARHGAP24, ARL4D, ARL6IP1, ARRDC2, AURKA, B3GNT2, B3GNT7, BCHE, BEX1, BMP2, BMP4, BMPER, BST2, BUB1, CA12, CA2, CA4, CALB1, CAPN6, CASP3, CAV1, CCKBR, CCL2, CCN2, CCNB1, CCNE2, CD48, CDA, CDC20, CDH10, CDH11, CDH6, CDK1, CDKN1A, CDKN1C, CDKN3, CDX1, CDX2, CDX4, CEACAM19, CEBPZ, CENPA, CER1, CFAP95, CHRNA9, CKB, CKS2, CNKSR3, CNMD, COCH, COL1A1, COL2A1, COL5A2, CRABP1, CRHBP, CROT, CRYAB, CRYBA4, CRYM, CSRP1, CST1, CTSK, CXCL14, CXCR4, CXXC4, CYP26A1, CYP27A1, DDIT3, DDIT4, DDIT4L, DHRS2, DIPK2A, DKK1, DKK4, DLX5, DNAJC15, DUSP2, DUSP6, ECM1, EDN1, EFEMP1, EFNA1, EFNA5, EGLN3, EGR2, ENC1, EOMES, EPSTI1, ERBB4, ETV1, F3, FABP7, FAM24B, FEZ1, FEZ2, FGF10, FGF11, FGF17, FGFBP1, FGFBP3, FGFR1, FIGN, FLRT3, FN1, FOLR1, FOS, FRZB, FST, GABRA3, GABRG3, GAD1, GAL, GARIN1B, GDF3, GDPD2, GFPT2, GJA1, GLB1, GLIPR1L1, GLIPR2, GLRX, GMPR, GPC3, GPX2, GRP, GSTO1, GUCY2C, GYPB, H1-1, H1-5, H2AC6, H2BC12, H4C3, HAND1, HAPLN1, HAS2, HEBP1, HESX1, HEY2, HHEX, HLA-DQB1, HLA-DRA, HLA-DRB1, HMGCS1, HTR1E, HTR7, HTRA1, ID2, ID3, IDO1, IFFO1, IFI16, IFITM1, IFITM3, IGFBP3, IL6ST, INPP1, IVNS1ABP, KCNH5, KCNK1, KDELR3, KIT, KLF7, KPNA2, KRT18, KRT19, KRT8, L1TD1, LAYN, LCK, LCP1, LDB2, LEFTY1, LEFTY2, LGI1, LGR5, LHFPL6, LHX1, LIX1, LOXL1, LRRC32, LRRTM1, LUM, LZTS1, MANEA, MCC, MEIS1, MESP2, MFAP4, MSX1, MT1E, MT1F, MT1G, MT1H, MT1M, MT1X, MT2A, MYL4, MYL7, NCALD, NFKBIA, NKAIN4, NODAL, NOG, NPC2, NPPB, NPY, NPY1R, NQO2, NTS, ODAM, ODC1, OLFM3, OLFML3, OTX2, PAMR1, PBK, PCDH18, PCP4, PDGFRA, PDK1, PDLIM1, PEG10, PHACTR2, PIF1, PLA2G2A, PLA2G4A, PLAC9, PLD3, PLK1, PLK2, PLP1, PLSCR1, PMEL, PMP22, PODXL, POLR3G, POSTN, PPFIBP2, PPP1R14C, PPP1R17, PRC1, PRDM1, PRDM6, PRSS1, PRSS35, PRTG, PSTPIP2, PTN, PTPRN, QPCT, RAB17, RAB38, RADX, RALB, RASGEF1B, RASSF9, RBM24, RDH10, RDH12, RERG, RFPL2, RGL1, RGS16, RGS2, RGS4, RGS5, RHOBTB3, RHOU, RND3, RPUSD3, RSPO3, RUBCNL, S100A10, S100A11, S100A13, S100A6, S100Z, SAMD3, SAT1, SCG5, SCGB3A2, SEMA3E, SEMA6D, SERPINB9, SERPINE2, SERPINF1, SERTAD4, SFRP1, SFRP2, SGK1, SLC29A1, SLC2A3, SLC40A1, SLC7A3, SLCO2A1, SLPI, SOCS2, SPINK1, SPP1, STC1, STMN2, SYT4, TAC1, TAC3, TAGLN, TAGLN2, TBXT, TCEAL7, TERF1, TFAP2C, TFPI, TGFBI, THY1, TMEM123, TMEM150C, TMEM37, TMEM54, TMPRSS11E, TMSB10, TNC, TNFRSF11B, TNFRSF12A, TNNT2, TOP2A, TRH, TRIML2, TSC22D3, TTC29, TUBA1A, TUBA4A, UBE2C, UGP2, UNC50, UPP1, USP44, UTS2, VAMP8, VAT1L, VIM, VSNL1, WFDC2, WNT5A, WNT5B, WNT8A, ZNF165
